Paper: PMC7977256
Source: Rummagene, which extracts columns of genes from supplementary tables. Genes are given as human symbols even where the study used another organism, and not in the table's order.

Column: 12920_2021_927_MOESM1_ESM.xlsx-Sheet1-Target_GeneSymbol
Caption: than 0.99 and a P value less than 0.05 are listed in Additional file **1**  Additional file 1. LncRNA-mRNA correlation analysis
Genes (22): A1BG, ALDH5A1, C3, CCDC3, CYP4F2, GLYATL1, H2BC12, H2BC14, H2BC18, KRT8, KRT83, MT1A, MT1B, MT1E, MT1HL1, MT1X, NAALADL2, OLFM1, PCSK6, PLGLB1, STIM2, ZIM2

Column: 12920_2021_927_MOESM2_ESM.xlsx-Sheet1-GeneSymbol
Caption: with the default parameter settings, and the results can be found in Additional file **2**  Additional file 2. LncRNA target prediction
Genes (9): A1BG, CCDC3, MT1A, MT1B, MT1E, NAALADL2, PCSK6, PLGLB1, STIM2

Column: 12920_2021_Article_927.nxml--Unnamed_4
Caption: the Materials and Methods section, the microarray we employed in the present study covers 40,9**1**  The top 30 differentially expressed lncRNAs and mRNAs between HCC and normal tissuesRegulationHEPACAMCLEC4GCXCL14COLEC10SLC25A47KIF20AHHIPCLEC1BCYP2E1TOP2APLIN2THBS4MEP1ACYP26A1SPP1AKR1B10HPDHEPN1MELKBUB1FCN2NEBMKI67CD5LSPINK1DEPDC1BMP10MAGEA2BCDKN3
Genes (29): AKR1B10, BMP10, BUB1, CD5L, CDKN3, CLEC1B, CLEC4G, COLEC10, CXCL14, CYP26A1, CYP2E1, DEPDC1, FCN2, HEPACAM, HEPN1, HHIP, HPD, KIF20A, MAGEA2B, MELK, MEP1A, MKI67, NEB, PLIN2, SLC25A47, SPINK1, SPP1, THBS4, TOP2A
